Paper: PMC8875000
Gene lists read by software from the paper's tables and supplementary files (Rummagene). Names were converted to human gene symbols, whatever the organism studied; row order is not kept.

Column: Table_1.DOCX-0-Gene
Caption: were designed by Shengong Biological Engineering Co., Ltd. (Shanghai, China) according to cDNA sequences (**Supplementary Table S1**)  Click here for additional data file
Genes (6): CD36, ENO2, FABP1, FABP3, FABP4, SCD
